Paper: PMC3575474
Gene lists read by software from the paper's tables and supplementary files (Rummagene). Names were converted to human gene symbols, whatever the organism studied; row order is not kept.

Column: pgen.1003222.s010.docx-0-Gene; pgen.1003222.s009.docx-0-Gene
Caption: 23 SNPs (in IFIH1, CACNB4, NEB, ARHGAP15, and TNFA1P6) showed significant association in CCEA (**Table S4**)  Follow-up case-control association results. Case-control association results for the follow-up study at selected candidate genes from the strongest admixture peak (2q22–q24) using 1525 cases and 1810 controls from CCAA and 3968 cases and 3542 controls from CCEA pinpoint IFIH1 as a candidate gene for SLE. * Allele frequencies given correspond to the A1 allele. Local ancestry correction is labeled as Pc, whereas P-value refers to the uncorrected value.(DOCX)  Click here for additional data file
Genes (20): CCDC148, KCNH7, RIF1, ACVR2A, ZEB2, DAPL1, RPRM, GALNT13, TNFAIP6, PKP4, ACVR1C, NEB, CACNB4, ARHGAP15, NMI, STAM2, BAZ2B, KCNJ3, ARL5A, IFIH1

Column: pgen.1003222.s017.docx-0-Symbol
Caption: Ku70/80 (XRCC5/6), nucleolin (NCL) and HSP90AA1/AB1 as the major constituents of the DNA–protein band (**Table S11**)  Mass Spectrometry sequencing and MASCOT database searches of 2D-gel and streptavidin agarose beads of EMSA.(DOCX)  Click here for additional data file
Genes (13): XRCC5, APEH, NUCLEOLIN, HSP90AA1, EEF2, SERPINA1, EEF1D, HNRNPK, TSN, HSP90AB1, ACTB, XRCC6, MCM6
